Gene lists read by software from the paper's tables and supplementary files (Rummagene). Names were converted to human gene symbols, whatever the organism studied; row order is not kept.

Genes (68): ABTB2, ACVRL1, ADRB1, ARHGEF10, ASRGL1, ATOH8, BCL11A, C8orf34, CD79B, CEMIP2, CES3, CMTM8, CR2, CTTNBP2NL, CXCL13, DHRS9, ECHDC3, EDNRB, ENG, EPAS1, FCN3, GABARAPL1, GPR4, HERC3, HPCAL1, IRF4, KL, KLF13, KRT7, LRRC8A, LUZP1, MAOA, MYH9, NDEL1, NEDD9, OSBPL3, PAG1, PAPSS2, PECAM1, PHLDB1, PLXNA2, PRKCE, PTPN12, QKI, RAI2, RALGPS2, RBP5, RCOR1, RTN4, S100A8, SH3BP5, SLC45A3, SLC4A8, STARD13, STOM, STX12, STXBP6, SYN2, TGFBR2, TMBIM1, TMEM182, TMEM200A, TMEM9, TPST2, VIPR1, WFDC1, WNT2B, ZFYVE19
Column: 12931_2021_1675_MOESM5_ESM.xlsx-Results-Unnamed_0
Caption: (Table 6). Three individual cell types were enriched with a nominal p value < 0.0**5**  Additional file 5: Table S5. Genes present in the GSEA core enrichment with the 127 emphysema gene signature

Genes (1171): A2M, ABCA3, ABHD17A, ABI3, ACAP1, ACKR1, ACOT7, ACP5, ACSL1, ACSL4, ACTA2, ACTB, ACVRL1, ADAM28, ADAMTS1, ADAMTS4, ADAMTS9, ADGRE5, ADGRG1, ADH1B, ADIRF, ADM, AEBP1, AGER, AGR2, AGR3, AHNAK, AIF1, AK1, AKAP12, AKAP13, AKAP9, AKNA, AKR1C1, AKR1C3, ALCAM, ALDH1A1, ALDH2, ALG13, ALOX15, ALOX5, ALOX5AP, ALPL, ANAPC11, ANGPT2, ANKRD28, ANKRD29, ANKRD44, ANP32B, ANPEP, ANXA1, ANXA2, ANXA3, AP1S2, AP2S1, AP3S1, APBA2, APLP2, APMAP, APOBEC3G, APOC1, APOD, APOE, APOLD1, APP, AQP1, AQP3, AQP4, AQP5, AQP9, AREG, ARGLU1, ARHGAP18, ARHGAP24, ARHGAP29, ARHGDIB, ARID4B, ARID5A, ARID5B, ARL4C, ARLN, ARPC1A, ASAH1, ATF3, ATP1A1, ATP1B1, ATP1B3, ATP5IF1, ATP6V0B, ATP6V1D, ATP6V1F, B2M, BANF1, BANK1, BASP1, BATF, BAZ1A, BCL2A1, BEX3, BEX4, BGN, BIN2, BIRC3, BIRC5, BLK, BLVRB, BNIP3L, BPIFB1, BRI3, BST2, BTG1, BTG2, C11orf96, C11orf97, C12orf75, C16orf89, C19orf33, C1QA, C1QB, C1QC, C1R, C1S, C1orf162, C1orf21, C1orf56, C2, C3, C4BPA, C5AR1, C7, CA2, CALCRL, CALD1, CALM1, CALM2, CALM3, CAPG, CAPN2, CAPS, CAPSL, CARHSP1, CAV1, CAV2, CAVIN1, CAVIN2, CCDC146, CCDC17, CCDC170, CCDC78, CCDC80, CCL18, CCL2, CCL20, CCL21, CCL3, CCL4, CCL4L2, CCL5, CCN1, CCN2, CCN5, CCND1, CCND3, CCNH, CCNL1, CCR7, CCT8, CD14, CD151, CD163, CD2, CD24, CD247, CD27, CD300E, CD36, CD37, CD3D, CD3E, CD3G, CD44, CD48, CD52, CD53, CD55, CD59, CD63, CD68, CD69, CD7, CD74, CD79A, CD79B, CD81, CD83, CD9, CD96, CD99, CDC42SE1, CDC42SE2, CDHR3, CDK1, CDKN3, CDT1, CEACAM6, CEBPB, CEBPD, CENPF, CENPM, CENPN, CENPU, CENPW, CES1, CETN2, CFAP126, CFAP144, CFAP157, CFAP276, CFAP53, CFAP90, CFAP95, CFD, CFH, CFP, CHCHD10, CHMP4A, CHMP5, CHST12, CIB1, CIBAR2, CIMAP1B, CIMAP3, CIMIP1, CKB, CKLF, CKS1B, CKS2, CLDN18, CLDN3, CLDN4, CLDN5, CLDN7, CLEC14A, CLEC2D, CLEC7A, CLIC3, CLK1, CLSPN, CLU, CLXN, CMC1, CNKSR3, CNN3, CNOT6L, COL1A1, COL1A2, COL3A1, COL6A1, COL6A2, CORO1A, COTL1, COXFA4, COXFA4L3, CP, CPA3, CPM, CRACR2B, CREM, CRIP2, CRISPLD2, CRYAB, CRYM, CSF3, CSRP2, CST3, CST6, CST7, CSTA, CSTB, CTNNBL1, CTSB, CTSC, CTSD, CTSH, CTSL, CTSS, CTSW, CTSZ, CX3CL1, CXCL1, CXCL16, CXCL17, CXCL2, CXCL3, CXCL6, CXCL8, CXCR4, CYB5A, CYB5R3, CYBB, CYP27A1, CYP2F1, CYP4B1, CYRIA, CYSTM1, CYTIP, DAB2, DAD1, DBI, DCN, DDIT4, DDX24, DEK, DEPP1, DHCR24, DHFR, DHX36, DIPK2B, DMBT1, DNAAF1, DNAH12, DNAH5, DNAJC9, DNALI1, DNMT1, DPCD, DRC3, DSTN, DTYMK, DUSP2, DUSP4, DUSP6, DUT, DYNLL1, DYNLRB2, DYNLT2B, E2F1, ECRG4, EEF1A1, EEF1B2, EEF1D, EEF2, EFEMP1, EFHC1, EFHD2, EFNA1, EGFL7, EGR1, EHF, EIF3E, ELF1, ELF3, ELN, ELOB, EML4, EMP1, EMP2, EMP3, ENG, EPAS1, EPCAM, EPHX1, EREG, ERGIC3, ERICH3, ERRFI1, ESAM, ETS1, ETS2, EVI2A, EVL, EZR, F3, FABP3, FABP4, FABP5, FABP6, FAM107A, FAM133B, FAM177A1, FAM216B, FAM229B, FAM3D, FASN, FBLN1, FBLN5, FBP1, FCAR, FCER1G, FCGR2A, FCGR3A, FCGRT, FCMR, FCN1, FCN3, FCRLA, FDX1, FEN1, FGFBP2, FGGY, FGL2, FHL1, FKBP11, FMNL1, FMO2, FN1, FNBP1, FOLR1, FOS, FOSB, FOXJ1, FPR1, FPR2, FSCN1, FSTL1, FTH1, FTL, FUS, FXYD3, FXYD5, FXYD6, FYB1, FYN, G0S2, GADD45B, GAPDH, GAS6, GATA2, GCC2, GCHFR, GDF15, GEM, GFUS, GGH, GGT5, GGTLC1, GK, GKN2, GLDN, GLIPR1, GLIPR2, GLRX, GLUL, GNG11, GNG2, GNG7, GNLY, GPBP1, GPC3, GPNMB, GPR171, GPR183, GPR65, GPRC5A, GPX1, GPX3, GPX4, GRN, GSN, GSTA1, GSTA2, GSTP1, GTF2H5, GTF3C1, GYPC, GZMA, GZMB, GZMH, GZMM, H2AZ1, H2AZ2, H3-3A, H3-3B, H4C3, HAVCR2, HBA1, HBA2, HBB, HBEGF, HCST, HDC, HEBP1, HERPUD1, HES1, HES4, HEXB, HHIP, HLA-A, HLA-B, HLA-C, HLA-DMA, HLA-DMB, HLA-DPA1, HLA-DPB1, HLA-DQA1, HLA-DQB1, HLA-DRA, HLA-DRB1, HLA-DRB5, HLA-E, HLA-F, HMGB1, HMGB2, HMGN1, HMGN2, HMGN3, HNMT, HNRNPH1, HOATZ, HOPX, HPCAL1, HPGD, HPGDS, HSBP1, HSH2D, HSP90AA1, HSPA1A, HSPA1B, HSPA5, HSPA8, HSPB1, HYAL2, ICAM1, ICAM2, ID1, ID2, ID3, IDH2, IDS, IER3, IFI27, IFI30, IFI6, IFITM2, IFITM3, IFT25, IFT57, IGF1, IGFBP2, IGFBP4, IGFBP5, IGFBP6, IGFBP7, IK, IL16, IL1B, IL1R2, IL2RB, IL2RG, IL32, IL33R, IL6, IL7R, INHBA, INMT, INPP5D, INSIG1, IRF8, ISG20, ITGB2, ITM2A, ITM2C, JPT1, JUN, JUNB, KANK3, KIF9, KIT, KLF4, KLF5, KLF6, KLK11, KLRB1, KLRC2, KLRD1, KLRF1, KMT2E, KRT17, KRT18, KRT19, KRT7, KRT8, LAMA4, LAMP3, LAPTM4A, LAPTM5, LAT, LAT2, LAYN, LCK, LCN2, LDB2, LDHB, LDLR, LDLRAD1, LDLRAD4, LEPROTL1, LGALS1, LGALS3, LIFR, LIMCH1, LIMD2, LIMS1, LITAF, LMCD1, LMNA, LMO4, LMO7, LPCAT1, LPL, LRRC23, LRRC32, LRRIQ1, LRRK2, LSP1, LST1, LTB, LTBP4, LTC4S, LUC7L3, LUM, LY6E, LY86, LY9, LYVE1, LYZ, MAF, MAFB, MAL2, MALL, MAOB, MAP3K8, MAPK1, MAPRE1, MARCKSL1, MARCO, MATK, MBIP, MCEMP1, MCM7, MDK, MEAF6, MEF2C, MFAP4, MFGE8, MFSD2A, MGLL, MGP, MGST1, MGST2, MGST3, MICOS13, MID1IP1, MKI67, MLPH, MMP19, MMP2, MMP7, MMRN1, MNDA, MORF4L2, MORN2, MORN5, MPC2, MPHOSPH8, MPZL2, MRC1, MRPL14, MRPL20, MRPL51, MRPL57, MRPS21, MRPS31, MS4A1, MS4A2, MS4A6A, MS4A7, MS4A8, MSLN, MSMB, MSMO1, MSR1, MSRA, MT-ATP6, MT-CO1, MT-CO2, MT-CO3, MT-CYB, MT-ND1, MT-ND2, MT-ND3, MT-ND4, MT-ND5, MT1A, MT1E, MT1G, MT1M, MT1X, MT2A, MTUS1, MUC1, MUC5B, MXD1, MYADM, MYC, MYL12A, MYL12B, MYL9, MYO1F, MZT2B, NAMPT, NAPSA, NBL1, NCOA7, NCOR1, NCOR2, NCR3, NDFIP1, NDRG1, NDUFAF3, NDUFB10, NDUFB3, NDUFC1, NEDD4L, NFIB, NFKBIA, NFKBIZ, NHERF2, NINJ1, NKG7, NKX2-1, NLRP3, NNMT, NOP10, NOP53, NOSIP, NPC2, NPDC1, NPM1, NR3C1, NR4A1, NR4A2, NRP2, NSMCE1, NTM, NTS, NUCB2, NUCKS1, NUDC, NUDT1, NUPR1, NUSAP1, OLR1, OMG, ORAI2, OSM, PABPC1, PAXX, PCBD1, PCLAF, PCNA, PCOLCE, PCOLCE2, PDK4, PDLIM1, PDLIM2, PDPN, PEBP1, PEBP4, PECAM1, PERP, PFN1, PGC, PHF20, PHLDA2, PHLDA3, PIERCE1, PIGR, PIK3IP1, PIK3R1, PLA2G1B, PLAAT4, PLAC8, PLAC9, PLAT, PLAUR, PLIN2, PLK3, PLLP, PLPP1, PLPP2, PMAIP1, PMP22, PNN, PODXL, POLR2L, PPA1, PPARG, PPDPF, PPFIBP1, PPIF, PPP1R14A, PPP1R15A, PPP1R2, PPP2R5C, PRDM1, PRDX1, PRDX5, PRELP, PRF1, PRMT2, PRNP, PROCR, PROX1, PRRC2C, PRSS23, PRXL2A, PSAP, PSCA, PSENEN, PSMB5, PTGDS, PTGER4, PTGS1, PTGS2, PTMA, PTMS, PTP4A1, PTPN7, PTPRB, PTPRC, PTTG1, PTX3, PYCARD, PYHIN1, RAB11A, RAB11FIP1, RAB31, RAC2, RACK1, RAD51AP1, RAMP2, RAMP3, RAN, RANBP1, RARRES1, RARRES2, RBM25, RBP4, RBPJ, RCSD1, REL, RETN, RGS1, RGS10, RGS13, RGS16, RGS2, RHEB, RHEX, RHOB, RHOC, RHOH, RILPL2, RNASE1, RNASE6, RNASET2, RND3, RNF125, RNF130, RNF145, RNF166, RNF19A, RNF213, ROPN1L, RORA, RPA3, RPL10, RPL10A, RPL11, RPL12, RPL13, RPL13A, RPL14, RPL18, RPL18A, RPL19, RPL21, RPL22, RPL23A, RPL27A, RPL29, RPL3, RPL30, RPL31, RPL32, RPL34, RPL35A, RPL36, RPL36A, RPL36AL, RPL4, RPL5, RPL6, RPL7, RPL8, RPL9, RPLP2, RPS10, RPS12, RPS13, RPS14, RPS15, RPS15A, RPS16, RPS17, RPS18, RPS19, RPS2, RPS20, RPS23, RPS25, RPS26, RPS27, RPS27A, RPS29, RPS3, RPS3A, RPS4X, RPS5, RPS6, RPS7, RPS8, RPS9, RPSA, RRAD, RRM2, RSPH1, RSPH9, RSRP1, RTKN2, RUNX3, S100A10, S100A11, S100A14, S100A16, S100A4, S100A6, S100A8, S100A9, S100P, S1PR5, SAA1, SAC3D1, SAMSN1, SARAF, SAT1, SC5D, SCD, SCEL, SCGB1A1, SCGB3A1, SCGB3A2, SCN7A, SCPEP1, SDC4, SDR16C5, SELENBP1, SELENOK, SELENOM, SELENOP, SELENOW, SELL, SERPINA1, SERPINB3, SERPINB6, SERPINE1, SERPINF1, SERPING1, SF3B1, SFN, SFTA2, SFTPA1, SFTPA2, SFTPB, SFTPC, SFTPD, SGK1, SGMS2, SH2D2A, SHC1, SIVA1, SKA2, SKP1, SLA, SLA2, SLC11A1, SLC18A2, SLC22A31, SLC25A5, SLC26A2, SLC34A2, SLC38A2, SLC39A8, SLC3A2, SLC44A1, SLC44A4, SLC6A14, SLCO2A1, SLCO4A1, SLPI, SMARCB1, SMC2, SMC4, SMCHD1, SMIM14, SMIM22, SMIM26, SNCG, SNRNP25, SNTN, SNX10, SOCS1, SOCS3, SOD1, SOD2, SOD3, SON, SOX4, SPARC, SPARCL1, SPI1, SPINT1, SPINT2, SPMIP6, SPOCK2, SPON2, SPTBN1, SPTSSA, SRGN, SRI, SRPX, SRSF2, SRSF7, SSB, STARD10, STEAP4, STK17A, STK17B, STK4, STMN1, STXBP2, STXBP6, SUSD2, SYAP1, SYPL1, SYTL3, TACC2, TACSTD2, TAGLN, TAX1BP1, TBCA, TCEAL9, TCF19, TCF21, TCF4, TCIM, TEKT1, TERF2IP, TFF3, TFPI, TFRC, TGFBR2, TGM2, THBD, THBS1, THEMIS2, TIMP1, TIMP3, TINAGL1, TK1, TLE5, TM4SF1, TM4SF18, TMC5, TMEM100, TMEM106C, TMEM14B, TMEM176B, TMEM190, TMEM243, TMEM45A, TMEM59, TNFAIP3, TNFRSF12A, TNFRSF13C, TNFRSF1B, TNFSF10, TNFSF13B, TNNC1, TOB1, TOP2A, TPM1, TPM2, TPPP3, TPR, TPSAB1, TPSB2, TRABD, TRAT1, TREM1, TRIB1, TSC22D1, TSC22D3, TSHZ2, TSPAN1, TSPAN13, TSPAN19, TSPAN7, TSPAN8, TSPO, TUBA1A, TUBA1B, TUBA1C, TUBA4A, TUBB, TUBB4B, TXN, TXNIP, TYMP, TYMS, TYROBP, UBB, UBE2C, UBE2T, UCP2, UFC1, UPP1, USP15, VAMP2, VAMP5, VAMP8, VCAN, VEGFA, VIM, VMO1, VMP1, VPREB3, VPS35L, VPS37B, VSIG4, VWA5A, VWF, WDR38, WDR54, WDR74, WFDC2, WIF1, WIPF1, XBP1, YBX1, YBX3, YPEL5, YWHAH, ZAP70, ZDHHC12, ZFP36, ZFP36L2, ZMYND10, ZNF331, ZWINT
Column: 12931_2021_1675_MOESM1_ESM.xlsx-Sheet1-gene
Caption: nonsmokers without underlying lung disease and three patients with severe COPD (demographic data: Table **1**)  Additional file 1: Table S1. Transcriptomic markers per cell type (top 100 genes per cluster)

Genes (795): ABCA1, ABCA13, ABHD16A, ABI3, ACACB, ACAP1, ACOT1, ACOT2, ACP2, ACSL1, ADGRE1, ADH1C, ADH6, ADO, AGAP9, AGR2, AGR3, AGRP, AK6, AK8, AKAP12, AKAP14, AKAP9, AKR1C1, AKR1C2, ALCAM, ALKBH5, ALOX15, ALOX15B, ALOX5AP, AMZ1, ANGPT4, ANKRD22, ANXA11, ANXA5, ANXA6, AOAH, AP2B1, AP5M1, APBB1IP, APOC1, APOC2, APOE, AQP3, AQP5, ARHGAP24, ARID5B, ARMC8, ARRDC4, ASGR1, ASPH, ASRGL1, ATF4, ATP2B4, ATP6V0D2, AWAT2, B3GNT8, BASP1, BATF3, BCAR3, BCAS2, BCL11B, BCL6, BEST1, BFAR, BIN1, BLM, BOLA2B, BPIFA1, BPIFB1, BTD, BTG3, C11orf16, C11orf21, C11orf97, C12orf57, C12orf75, C16orf95, C18orf32, C19orf38, C1orf141, C2, C21orf58, C2orf69, C3orf38, C4orf33, C6orf118, C6orf47, C8B, CA11, CA2, CAMP, CAPN11, CAPN2, CAPN3, CAPS, CAPSL, CASP5, CATSPERD, CBFB, CCDC146, CCDC170, CCDC190, CCDC33, CCDC50, CCDC57, CCDC74A, CCDC78, CCL18, CCL2, CCL23, CCL3, CCL3L3, CCL4, CCL4L2, CCL5, CCR6, CCZ1B, CD14, CD160, CD163, CD164L2, CD1D, CD2, CD24, CD247, CD3D, CD3E, CD3G, CD48, CD6, CD69, CD7, CD84, CD86, CDA, CDC42EP1, CDC42EP3, CDH1, CDHR3, CEACAM1, CEACAM3, CEBPA, CEBPG, CES1, CFAP107, CFAP119, CFAP126, CFAP144, CFAP157, CFAP161, CFAP276, CFAP45, CFAP52, CFAP53, CFAP61, CFAP70, CFAP73, CFAP90, CFAP95, CGGBP1, CHI3L1, CHIC2, CHIT1, CHKB, CHORDC1, CHST13, CHST9, CIBAR2, CIMAP3, CIMIP1, CIMIP2B, CIMIP6, CLCN1, CLDN3, CLDN4, CLDN5, CLEC11A, CLIC3, CLXN, CMKLR1, CMPK1, CMTM2, COCH, COL14A1, CORO1A, COX11, CPQ, CREB5, CRH, CRIM1, CRIP1, CRISPLD1, CROCC, CRYBB2, CSF3R, CST7, CTF1, CTSA, CTSF, CTSH, CTSW, CTSZ, CX3CR1, CXCL10, CXCL11, CXCL17, CXCR3, CYP1B1, CYP2R1, CYRIB, DBF4, DCDC2B, DCK, DCN, DDX3Y, DECR2, DEFB1, DEGS1, DEGS2, DENND4C, DEPTOR, DEXI, DHRS4, DLC1, DNAH12, DNAH5, DNAH9, DNAI3, DNAJB13, DNAJB9, DNAJC17, DNAJC2, DOCK11, DPEP2, DPH3, DR1, DSE, DTX4, DUSP14, DUSP2, DUSP3, DYDC2, DYNC2I1, DYNLRB2, DYNLT2B, DYNLT3, ECE1, ECRG4, EDA2R, EEF1G, EEPD1, EGR1, EGR3, EIF1AY, EIF1B, EIF2A, EIF4EBP3, EIF5A, ELF3, ELOVL5, ELP5, ENDOG, ENHO, EPB41L4B, EPHX1, EPPIN, ERAP2, ERF, ERGIC1, ERICH3, ERN1, ETF1, EVI2B, EVL, F8A1, F8A3, FAM216B, FAM229B, FAM3B, FAM3C, FAM81B, FBXL3, FCGR1A, FCMR, FDXR, FEM1C, FGFBP2, FGR, FHL1, FKBP4, FLVCR2, FNDC3B, FNDC5, FOLR2, FOLR3, FOS, FOSB, FOXJ1, FOXN2, FPR1, FRMD4A, FTCDNL1, FUCA1, FXYD3, FXYD6, FYB1, FYTTD1, GABARAP, GALM, GBGT1, GBP1, GBP2, GCSH, GDF15, GGCT, GIMAP7, GLDN, GLRX2, GNA15, GNG11, GNG12, GNG2, GNGT2, GNLY, GOLGA5, GOPC, GPR162, GPR65, GPRIN3, GPS2, GRAP2, GSDME, GSG1L, GSTA1, GSTA2, GSTM2, GSTM4, GTF2IRD2, GZMA, GZMB, GZMH, GZMM, H1-0, H4C3, HAAO, HAMP, HAUS2, HAUS7, HBA1, HBA2, HBB, HERC2, HES2, HHIPL1, HILPDA, HLA-A, HLA-DQA1, HLA-DQB2, HLA-DRB1, HLA-DRB5, HNRNPH3, HNRNPL, HOATZ, HOXB2, HP, HPGD, HPGDS, HPSE, HS3ST2, HSD11B1, HSD17B12, HSDL2, HSPA1A, HSPE1, HYCC1, ICAM3, ICAM4, ID1, ID3, IDH2, IER2, IFI27, IFI30, IFI35, IFITM10, IFNGR2, IFRD1, IFT172, IGFBP2, IGSF10, IGSF8, IL10, IL1B, IL2RG, IL4I1, IL5RA, INO80B, IQCK, IRF5, ISG20, ITGA6, ITK, ITLN1, ITSN1, JAML, JUN, JUNB, KCMF1, KCNAB1, KCNJ16, KCNJ5, KCNQ1, KDM6B, KHDRBS1, KIF13B, KIF5B, KIR2DL3, KLF11, KLF2, KLF3, KLF9, KLHDC8B, KLRD1, KLRF1, KRTCAP2, LAIR2, LCK, LDLRAD1, LDLRAD3, LEF1, LEO1, LGMN, LILRA5, LIMD2, LIMS2, LIPA, LOC102723475, LOXL3, LRMDA, LRRC18, LRRK2, LRTOMT, LSP1, LTB, LY9, LYPD2, LYPLA1, LYSET, MACROH2A1, MANF, MAP3K7CL, MARCKS, MARCO, MCOLN1, MDK, MED30, METTL9, MGLL, MGP, MICA, MINK1, MKRN1, MMP14, MOB3B, MOB4, MORN5, MPLKIP, MPND, MRFAP1, MRLN, MRPL18, MRPL32, MRPL47, MS4A6A, MS4A8, MSMB, MSMO1, MT-ATP8, MTFP1, MTHFS, MTMR11, MTSS1, MTUS1, MUC16, MUC4, MUC5B, MXRA7, MYOZ1, MZT1, N4BP1, NAA50, NCOR2, NDRG1, NDUFA13, NDUFA3, NDUFA7, NDUFAF4, NEK6, NELL2, NFAM1, NHSL2, NIPSNAP2, NKG7, NME4, NMT1, NNMT, NPW, NR1H3, NR4A2, NRIP1, NRP2, NUDCD2, NUPR1, NUTF2, ODAD1, OMG, OSM, P2RY8, PADI2, PAFAH1B2, PAG1, PAGR1, PAIP1, PBX4, PC, PCGF5, PCNP, PCOLCE2, PDCD11, PDCD1LG2, PDCD2, PDE4B, PDE4D, PDE6G, PELO, PERP, PET100, PFN4, PHYHD1, PIERCE1, PIGR, PIK3R2, PKD2L1, PLA2G2D, PLA2G7, PLAAT2, PLAAT4, PLAC8, PLAUR, PLD3, PLEK, PLEKHB1, PLK2, PLPP2, PLPPR3, PLTP, PLXNB1, PLXNB2, POLD4, POLG2, POLR1D, POLR2A, POM121, PON2, PPDPF, PPM1B, PPP1CC, PPP1R18, PPP2R5E, PRDX2, PRELID3B, PRF1, PRIMA1, PROM1, PRSS21, PRXL2A, PRXL2C, PSCA, PVALB, PXT1, RAB18, RAB36, RAB5A, RAB9A, RARRES1, RASSF4, RBM7, RBP1, RCAN1, REX1BD, RFK, RGS1, RGS2, RHEB, RHOBTB3, RNASE2, RNF11, RNF138, RNF6, ROPN1L, RPL17, RPL22L1, RPL36A, RPP21, RPP25, RPS10, RPS29, RPS4Y1, RPS6KA2, RRAD, RSBN1L, RSPH1, RSPH14, RSPH9, RSPO3, RTCA, RTN2, S100A1, S100A8, S100P, S100Z, SAR1A, SAXO2, SCARB1, SCGB1A1, SCGB3A1, SDC2, SDC3, SDC4, SDS, SEC23A, SEL1L, SEL1L3, SEMA6B, SERPINA1, SERPINA9, SERPINB3, SF3B6, SGCG, SGK1, SGPP1, SH2B3, SH2D2A, SH3GLB1, SIAH1, SIGLEC12, SIGLEC15, SIGLEC5, SIGLEC7, SIGLEC9, SLA2, SLAMF7, SLAMF9, SLC15A3, SLC16A10, SLC18B1, SLC1A2, SLC25A24, SLC25A46, SLC29A1, SLC29A3, SLC2A8, SLC39A3, SLC44A4, SLC4A8, SLPI, SMAD2, SMIM22, SMPDL3A, SNCA, SNTB1, SNTN, SNX10, SOAT1, SORL1, SOWAHC, SOWAHD, SOX2, SPAG16, SPAG6, SPARC, SPARCL1, SPART, SPATA18, SPECC1, SPMIP6, SPOCD1, SPON2, SPRY1, SPRYD4, SRD5A2, SSH2, STAC, STAC3, STAT1, STAT4, STMP1, STON1, STOX1, STX12, SUSD5, SYS1, SYTL1, SYTL3, TACSTD2, TAF9, TANC2, TAP1, TDRD3, TEKT1, TEKT2, TEX14, TFF3, TGM2, THEM4, TIMD4, TIMM9, TMC5, TMED5, TMED7, TMEM107, TMEM123, TMEM126B, TMEM128, TMEM170A, TMEM176A, TMEM176B, TMEM190, TMEM243, TMEM38B, TMEM60, TMEM86A, TNFRSF19, TOMM20, TP73, TPCN1, TPPP3, TPT1, TRAF3IP3, TRAP1, TREM2, TRIM25, TSPAN1, TSPAN19, TSPAN32, TSPAN33, TSPAN4, TTC39B, TTC39C, TTC9, TUBA4A, TUBA4B, TUSC3, TXNIP, UAP1, UBE2J1, UBE2K, UBE2S, UCP2, UPK3BL1, USP16, USP38, USP53, VAMP5, VASP, VGLL3, VNN2, VPS4B, VTN, VWA3B, WDR38, WDR54, WFDC10A, WFDC2, WFDC6, WFIKKN2, WWTR1, XPC, XRCC1, YEATS4, YPEL3, YWHAG, YY1, ZAP70, ZBBX, ZBTB16, ZDHHC19, ZDHHC6, ZFHX3, ZG16B, ZMAT3, ZMYND10, ZNF385A, ZNF750
Column: 12931_2021_1675_MOESM2_ESM.xlsx-cluster0macrophage-X
Caption: applying the filter of log fold change >|0.4| and FDR = 0.05 (Additional file **2**)  Additional file 2: Table S2. DE genes per cell type, log FC|0.4| and FDR

Genes (1431): ABCA1, ABCG1, ABHD12, ABHD17C, ABHD8, ABI3, ABL2, ABTB1, ACAA1, ACER3, ACOT8, ACP5, ACTN1, ACVRL1, ADAM17, ADAM9, ADGRE1, ADGRE2, ADGRE3, ADGRG3, ADH1B, ADH5, ADIRF, ADISSP, ADORA2B, AGAP3, AGER, AGGF1, AGR3, AGRP, AGTRAP, AHR, AIF1, AIFM2, AIMP1, AK6, AKAP12, AKAP14, AKAP9, AKIRIN2, AKNA, AKR1C3, ALAS1, ALCAM, ALOX15, ALOX15B, ALOX5AP, ALYREF, AMIGO2, ANGPTL4, ANKRD11, ANKRD13D, ANKRD22, ANKRD28, ANKRD44, ANXA11, ANXA4, ANXA5, AOAH, AP1S1, AP1S2, AP2A2, AP2S1, APBB1IP, APIP, APOBEC3A, APOBEC3B, APOBEC3C, APOBEC3G, APOL3, AQP3, AQP9, ARAP2, ARFGAP3, ARGLU1, ARHGAP18, ARHGAP24, ARHGAP4, ARHGAP45, ARHGAP5, ARHGEF1, ARHGEF40, ARID5B, ARL1, ARL2, ARL4C, ARL6IP1, ARL8B, ARMC8, ARRDC1, ARRDC2, ARRDC4, ARSB, ASCL2, ASGR2, ASPH, ASXL1, ATG16L2, ATG2A, ATG5, ATMIN, ATP1A1, ATP2A2, ATP2C1, ATP5MC3, ATP6V1D, ATP6V1F, ATP6V1H, AVPI1, AXL, B3GNT5, B9D1, BACC1, BCAT1, BCL11B, BCL2L2, BCL3, BCL7B, BEST1, BEX3, BEX4, BHLHE41, BIN1, BIN2, BLCAP, BMI1, BMPR2, BNIP3, BNIP3L, BOLA3, BPIFA1, BPIFB1, BROX, BTG3, C11orf21, C11orf24, C12orf75, C14orf119, C19orf38, C1D, C1QA, C1QB, C1QC, C1orf122, C8orf76, CA11, CA2, CAB39, CACNA2D3, CACYBP, CALCOCO1, CALHM6, CALM1, CALM2, CALR, CALU, CAMK1, CAMK1D, CAMKK2, CAMTA1, CANX, CAPS, CAPSL, CARD16, CARD9, CARS2, CASP4, CASS4, CAV1, CBFA2T3, CCDC107, CCDC12, CCDC144A, CCDC146, CCDC167, CCDC25, CCDC78, CCL13, CCL19, CCL2, CCL20, CCL21, CCL3, CCL5, CCL7, CCNC, CCND1, CCND3, CCNYL1, CCT4, CCT6A, CCZ1B, CD101, CD109, CD14, CD163, CD164, CD180, CD1B, CD1C, CD1D, CD1E, CD2, CD244, CD247, CD300A, CD300E, CD300LB, CD37, CD3D, CD3E, CD3G, CD4, CD48, CD55, CD59, CD63, CD69, CD7, CD74, CD79B, CD81, CD86, CD9, CDA, CDC26, CDC27, CDC50A, CDH23, CDHR3, CDK2AP1, CDKN1C, CDKN2D, CEACAM4, CEBPD, CEBPG, CELF2, CEP170, CFAP144, CFAP157, CFAP276, CFAP43, CFAP53, CFAP90, CFD, CFP, CH25H, CHCHD1, CHD1, CHD1L, CHKB, CHML, CHMP2B, CHPT1, CHST15, CIDEB, CIITA, CIMAP3, CIMIP1, CISD2, CKB, CLDN23, CLDN4, CLDN5, CLEC12A, CLEC4A, CLEC4D, CLEC4E, CLEC5A, CLEC9A, CLIC4, CLNK, CLTA, CLTC, CMTM2, CMTM7, CNPPD1, COA6, COA8, COLEC12, COLGALT1, COPG1, COPRS, CORO1A, CORO1C, COTL1, COX7B, COXFA4L3, CPPED1, CPVL, CREB3L2, CREG1, CRELD2, CRIP1, CRYBB2, CSF3R, CSK, CSNK1G2, CSRNP1, CST3, CST7, CSTB, CTH, CTNNA1, CTSB, CTSD, CTSL, CTSW, CUX1, CWF19L2, CX3CR1, CXCL1, CXCL11, CXCL2, CXCL3, CXCL5, CXCL8, CXCL9, CXCR3, CXCR4, CYB5A, CYFIP1, CYFIP2, CYP1B1, CYP27A1, CYP2R1, CYP4F22, CYSLTR2, CYSTM1, CYTH1, CYTIP, DAB2, DBI, DCAF12, DCN, DCPH1, DCUN1D5, DDIT4, DDX21, DDX27, DDX3Y, DEF8, DEFB1, DEGS1, DENND10, DENND11, DENND1C, DENND4C, DENND6B, DERL2, DHRS3, DIXDC1, DNAAF1, DNAJB11, DNAJB6, DNAJC3, DNAJC4, DNASE1L3, DNASE2, DOCK4, DOCK5, DPEP2, DPH3, DPYSL3, DRAM1, DRAP1, DSE, DUSP10, DUSP2, DUSP3, DUSP4, DUSP6, DYNLRB2, DYNLT3, E2F6, EBNA1BP2, ECE1, EDEM1, EEF1G, EEIG2, EGFL7, EI24, EIF1AY, EIF2AK2, EIF3L, EIF4E, EIF4EBP1, EIF5A, ELANE, ELF3, ELL2, ELOC, ELP5, EML4, EMP1, ENG, ENHO, ENOPH1, ENOSF1, ENPP4, EPAS1, EPB41L3, EPOR, EREG, ERI1, ERICH1, ERICH3, ERRFI1, ETS2, EVL, F13A1, F3, F8A1, F8A3, FABP4, FABP5, FAH, FAM110A, FAM117B, FAM133B, FAM216B, FAM3C, FAM53B, FAM89A, FAM89B, FBP1, FCAR, FCN1, FEM1B, FFAR2, FFAR3, FGD3, FGFBP2, FGFR1OP2, FGL2, FGR, FHL1, FKBP4, FLVCR2, FMNL1, FNDC3A, FNDC3B, FOLR3, FOS, FOXN2, FOXP1, FPR1, FPR3, FRAT1, FRAT2, FRMD4A, FTL, FUBP3, FUOM, FXYD3, FXYD5, FYB1, FYN, FYTTD1, GABARAP, GADD45GIP1, GBA1, GBGT1, GBP1, GBP2, GBP4, GBP5, GCH1, GCHFR, GCSH, GDE1, GEM, GGA2, GGCT, GIMAP1, GIMAP2, GIMAP4, GIMAP7, GLDN, GLIPR2, GLO1, GLRX, GLRX2, GLRX3, GLUL, GMNN, GMPPB, GNA12, GNA15, GNG11, GNG2, GNLY, GNPDA1, GOLIM4, GOLT1B, GON7, GORASP2, GPATCH11, GPBAR1, GPN3, GPNMB, GPR155, GPR183, GPR42, GPRC5C, GPRIN3, GPSM3, GPX1, GPX4, GRK2, GRK6, GSDMD, GSTA1, GSTK1, GSTO1, GTF2A2, GTF3C6, GTPBP1, GZMA, GZMB, GZMH, GZMK, H1-0, H2AJ, H4C3, HAL, HAS1, HAUS2, HAUS7, HBA1, HBA2, HBB, HBEGF, HCK, HCLS1, HDDC2, HELZ2, HES1, HES4, HEXB, HEY1, HGSNAT, HIF1A, HINT3, HIPK2, HK3, HLA-A, HLA-C, HLA-DPA1, HLA-DPB1, HLA-DQA1, HLA-DQA2, HLA-DQB1, HLA-DQB2, HLA-DRA, HLA-DRB1, HLA-DRB5, HLA-E, HLA-F, HMGA1, HNMT, HOATZ, HOOK2, HOXB2, HPGD, HRAS, HRH2, HS3ST1, HSD17B11, HSD17B12, HSD17B14, HSD17B4, HSD3B7, HSDL2, HSH2D, HSP90AA1, HSP90B1, HSPA13, HSPA1A, HSPA1B, HSPA4, HSPA5, HSPD1, HSPE1, HSPH1, HTATIP2, HTRA1, HYOU1, IBTK, ICAM2, ICAM3, ICAM4, ID1, IDH1, IDO1, IER2, IER3, IFI27, IFI30, IFI35, IFI6, IFITM1, IFITM10, IFITM2, IFNGR2, IGFLR1, IL10, IL15, IL16, IL18R1, IL1A, IL1B, IL1R1, IL1RAP, IL1RN, IL21R, IL24, IL27RA, IL2RA, IL2RG, IL33R, IL3RA, IL6, IL7R, INF2, INHBA, INPP5D, INSIG1, INSR, IQSEC1, IRAG2, IRAK1, IRAK2, IRF1, IRF2, IRF5, IRF7, IRF9, IRGQ, ISG20, ISOC2, ITGA5, ITGAL, ITGAV, ITGB1BP1, ITGB8, ITLN1, JAK2, JAML, JDP2, JMY, JUNB, JUND, KBTBD8, KCNMA1, KCTD10, KDELR2, KDM6B, KDSR, KIAA0513, KIF5B, KIFC3, KLF12, KLF2, KLF3, KLF9, KMO, LACC1, LAMP1, LASP1, LCK, LDLRAD1, LDLRAD3, LEPROT, LGALS1, LGALS2, LGALS3, LHFPL2, LILRA1, LILRA2, LILRA4, LILRA5, LILRB1, LILRB2, LILRB3, LIMD1, LIMD2, LIPN, LKAAEAR1, LMNA, LMTK1, LPAR6, LPL, LPXN, LRCH4, LRRC25, LRRC59, LRRK2, LSM1, LSM2, LSM3, LSP1, LST1, LTB, LTB4R, LYL1, LYPD2, LYSET, LYST, LYZ, LZIC, MACROH2A1, MAF, MAFF, MAGT1, MAN2A2, MANF, MAP3K3, MAP4K1, MAPK13, MAPK6, MAPK7, MARCKSL1, MARCO, MAT2A, MATK, MBD4, MBOAT7, MCEMP1, MCFD2, MCM5, MCRIP2, MCUR1, ME2, MED31, MEF2C, METTL5, MFF, MGAT4A, MGP, MGRN1, MGST1, MGST3, MIS18BP1, MIX23, MKNK1, MKNK2, MKRN2, MMD, MMP14, MMP19, MNDA, MOB1B, MOB3B, MORF4L2, MORN5, MPEG1, MPHOSPH6, MPLKIP, MPP1, MPP7, MRC1, MREG, MRFAP1L1, MROH1, MRPL12, MRPL18, MRPL19, MRPL24, MRPL35, MRPL41, MRPL51, MRPS12, MRPS15, MRPS16, MS4A14, MS4A4A, MS4A8, MSMO1, MSR1, MT-ATP6, MT-ND4, MT1A, MT1E, MT1F, MT1G, MT1H, MT1M, MT1X, MTCH2, MTHFS, MTMR11, MTMR2, MTSS1, MTUS1, MUC5B, MX2, MYCBP2, MYDGF, MYL9, MYO1F, NAA20, NAA30, NAA50, NAAA, NACC2, NADK, NAGK, NAP1L1, NBEAL2, NCEH1, NCF1, NCLN, NCOR2, NDUFA13, NDUFA7, NDUFAB1, NDUFS2, NDUFS6, NDUFV2, NEDD9, NEK6, NEU4, NFAM1, NFATC1, NFKBIA, NIBAN1, NIBAN2, NLRP1, NME1, NNMT, NOP10, NOTCH2, NPC1, NPIPB11, NPL, NQO2, NR4A1, NRARP, NRAS, NRG1, NRGN, NRIP3, NRP1, NRP2, NT5DC2, NT5E, NTAN1, NUAK2, NUCB2, NUDCD2, NUDT16, NUP210, NUS1, NXT1, OAS1, OASL, ODC1, OLFML2B, OLR1, OMG, OPN3, OPTN, ORMDL2, OSM, OSTM1, OTOA, OTUD1, OXA1L, P2RX4, P2RY13, P2RY14, P2RY2, P2RY8, PADI4, PAFAH1B2, PAG1, PAIP1, PAK1, PAPSS1, PAPSS2, PARVG, PCBD1, PCID2, PCOLCE2, PDCD4, PDE4DIP, PDGFC, PDIA3, PDIA4, PDIA6, PDK4, PDLIM2, PDXK, PECAM1, PELO, PEPD, PET100, PGLYRP2, PGM3, PHACTR1, PHB1, PHF19, PHLDA1, PHLDA3, PHPT1, PIERCE1, PIK3CB, PIK3R5, PILRA, PIM1, PKN1, PLA2G4C, PLA2G7, PLAAT3, PLAAT4, PLBD1, PLBD2, PLD4, PLEK, PLEKHF2, PLEKHM2, PLEKHO1, PLEKHS1, PLIN2, PLIN3, PLK3, PLPP3, PLXDC2, PLXNB2, PLXNC1, PMAIP1, PMP22, PNPLA6, POLD4, POLR2H, POLR2I, PON2, POP7, POU2F2, PPARG, PPIB, PPID, PPM1N, PPP1CC, PPP1R15B, PPP1R17, PPP2CB, PPP4R3A, PRAM1, PRCP, PRDM1, PRDX2, PRDX4, PRELID1, PRELID3B, PREX1, PRF1, PRKCB, PRMT9, PROCR, PROM1, PRR29, PRR7, PRXL2C, PSMB10, PSMB8, PSMB9, PSMD1, PSMD11, PSMD12, PSMD14, PSMD7, PSME1, PSME2, PSMG1, PTEN, PTGS2, PTP4A3, PTPRC, PTPRE, PYHIN1, PYROXD1, QKI, QTMAN, RAB13, RAB24, RAB37, RAB4B, RAB9A, RAC2, RAD23B, RAD9A, RAMAC, RAP1B, RAP1GAP2, RAP2A, RARA, RASAL3, RASGEF1B, RASGRP2, RASSF4, RASSF5, RBM17, RBM23, RBM4, RCSD1, REC8, REEP3, RETN, REX1BD, REXO2, RFK, RFX2, RGL1, RGL4, RGS18, RHEB, RHOC, RHOF, RHOH, RHOU, RILPL2, RIPOR2, RIPOR3, RMDN3, RNASE1, RNASE2, RNASET2, RNF122, RNF149, RNF166, RNF167, RNF19B, RNF6, RNF7, RNFT1, ROPN1L, RPH3A, RPH3AL, RPL17, RPL22L1, RPL26L1, RPL34, RPL36A, RPL41, RPN1, RPS10, RPS19BP1, RPS27L, RPS29, RPS4Y1, RRAGC, RRAGD, RRAS, RREB1, RRP1, RSPH1, RTCA, RUMY1, RWDD1, RXRA, S100A10, S100A12, S100A13, S100A8, S1PR4, SAMD4A, SAMD8, SAV1, SCAND1, SCARB2, SCCPDH, SCD, SCGB1A1, SCGB3A1, SCIMP, SCLT1, SCML1, SDAD1, SDC2, SDC4, SDCCAG8, SDE2, SDF2L1, SDSL, SEC11C, SEC14L1, SEC22B, SEC23A, SEC23B, SEC24D, SEC61A1, SEC61B, SEC61G, SECTM1, SEL1L, SELL, SELPLG, SEMA3C, SEMA6B, SERINC2, SERPINA1, SERPINB1, SERPINB2, SERPINB8, SERPINE1, SERTAD2, SETD3, SFMBT2, SFTA2, SFTPA1, SFTPA2, SFTPB, SFTPC, SGK3, SGPL1, SH2B2, SH2D1B, SH2D3C, SH3PXD2B, SH3TC1, SIGLEC1, SIGLEC12, SIGLEC14, SIRPA, SIRPB1, SIRPB2, SKIL, SLA, SLAMF7, SLC11A2, SLC16A10, SLC16A6, SLC17A5, SLC19A2, SLC22A23, SLC24A4, SLC25A24, SLC25A46, SLC25A6, SLC27A3, SLC2A6, SLC30A1, SLC33A1, SLC35B1, SLC35E4, SLC35F5, SLC35F6, SLC38A6, SLC38A7, SLC39A10, SLC39A7, SLC39A8, SLC43A2, SLC43A3, SLC44A1, SLC44A2, SLC44A4, SLC66A3, SLC68A1, SLC7A11, SLC9D1, SLCO2B1, SLK, SLPI, SMAP2, SMARCD3, SMCHD1, SMIM15, SMIM19, SMIM22, SMIM3, SMIM30, SMOX, SNAI1, SNN, SNRNP27, SNTB1, SNTN, SNX10, SNX18, SNX20, SNX8, SOAT1, SOCS2, SOCS6, SOD2, SON, SOWAHC, SP110, SPARCL1, SPATS2L, SPCS3, SPECC1, SPHK1, SPIB, SPIN1, SPINK1, SPMIP6, SPNS3, SPOCK2, SPON2, SPP1, SPR, SPRED1, SPRING1, SPRY2, SPTLC2, SRGAP1, SRGAP2, SRGAP2B, SRGAP2C, SRP19, SRPK2, SRSF5, SSB, SSBP4, SSR3, ST14, STAB1, STAC, STARD3NL, STARD4, STAT1, STIP1, STK4, STMN1, STMND1, STOM, STON1, STT3B, STX11, SUGT1, SULF2, SULT1A1, SURF4, SYNE1, SYS1, SYT17, SYTL1, TACSTD2, TAF13, TAF9, TAMALIN, TAP1, TAP2, TAPBPL, TBC1D10C, TBC1D15, TBC1D16, TBC1D8, TBK1, TCEAL1, TCEAL3, TCEAL4, TCEAL8, TCEAL9, TCF25, TCP1, TDP2, TES, TESC, TEX2, TEX30, TFDP1, TFEC, TFF3, TFG, TFPI, TFPT, TGFBR1, TGM2, THBS1, THEMIS2, THRAP3, TIGIT, TIMCC, TIMP3, TIMP4, TIPARP, TKT, TLNRD1, TM4SF1, TM4SF19, TMED10, TMED2, TMED5, TMED7, TMEM123, TMEM126A, TMEM126B, TMEM134, TMEM154, TMEM175, TMEM190, TMEM220, TMEM236, TMEM255B, TMEM38B, TMEM53, TMEM60, TMEM70, TMEM80, TMF1, TMIGD3, TMPO, TNFAIP3, TNFAIP8, TNFRSF1B, TNFRSF21, TNFRSF8, TNFSF13B, TNIP3, TNNT1, TNPO1, TNRC6B, TNS1, TNS3, TOP1, TOR1AIP2, TP53BP2, TP53I3, TPM1, TPM4, TPPP3, TPRA1, TPRKB, TPST1, TRADD, TRAF3IP3, TRAM1, TREM2, TRH, TRIM25, TRIP6, TRMT1, TSC22D1, TSEN34, TSPAN1, TSPAN14, TSPAN19, TSPAN32, TTC39C, TTC7A, TTPAL, TUBA1A, TUBA1C, TUBA4A, TUBB, TUBB6, TUT7, TXNDC17, TXNIP, UBA7, UBALD2, UBE2K, UBE2S, UBQLN1, UBTD1, UBXN2B, UFM1, UGDH, UGP2, UNC119, UNC93B1, UPK3A, UQCC5, USO1, USP12, USP15, USP25, USP37, USP38, USP53, VAMP5, VAT1, VCF1, VEGFB, VEZF1, VIM, VIPR1, VKORC1, VMA21, VNN1, VNN2, VPS26C, VSIG4, VSIR, VSTM1, VTI1A, VWA5A, WARS1, WAS, WASF2, WASHC1, WDR54, WDR74, WDSUB1, WFDC6, WSB2, XPO1, YKT6, YPEL3, YPEL5, YWHAG, YWHAH, ZBTB16, ZBTB21, ZBTB38, ZCCHC17, ZCCHC2, ZDHHC1, ZDHHC2, ZDHHC20, ZDHHC3, ZDHHC6, ZFAND2A, ZG16B, ZMIZ1, ZMYND10, ZNF22, ZNF267, ZNF276, ZNF385A, ZNF668, ZNF697, ZNF703, ZNF706, ZNF90, ZYG11B
Column: 12931_2021_1675_MOESM2_ESM.xlsx-cluster1monocytes-X
Caption: applying the filter of log fold change >|0.4| and FDR = 0.05 (Additional file **2**)  Additional file 2: Table S2. DE genes per cell type, log FC|0.4| and FDR

Paper: PMC8022543 (part 1 of 3)
